Source: Rummagene, which extracts columns of genes from supplementary tables. Genes are given as human symbols even where the study used another organism, and not in the table's order.

Genes (20): ATM, BCL2, CAB39, FDFT1, FDPS, IRS2, MALT1, MAP3K7, PARP1, PLCG2, PMVK, PRKCB, PRKCQ, PTGS2, RAB10, RHEB, SIRT1, TLR4, TNFAIP3, ZFAND5
Column: nutrients-09-00116.nxml--Gene
Caption: identified that are involved in biologically-relevant signalling pathways, including: lipogenesis, NF-kB and AMPK pathways (**Table 9**)  Microarray analysis: biologically-relevant genes that were differentially regulated following F&V concentrate supplementation in subjects with high baseline CRP (≥3.0 mg/mL)LipogenesisPMVKFDFT1FDPSNF-κBZFAND5ATMPTGS2PARP1PLCG2BCL2TLR4MAP3K7PRKCQPRKCBMALT1TNFAIP3AMPKCAB39RAB10SIRT1IRS2RHEB

Paper: PMC5331547
